Source: Rummagene, which extracts columns of genes from supplementary tables. Genes are given as human symbols even where the study used another organism, and not in the table's order.

Genes (20): KRT5, ITGAM, ACTG2, DPYSL2, KRT2, CFL1, PARK7, KRT79, MBP, KRT10, KRT6A, HNRNPF, PDIA3, NUMA1, CYCS, ACTN1, KRT6B, YWHAZ, TPM3, NUCLEOLIN
Column: v1.xml-Table_1-Symbol

Genes (34): YWHAZ, SH3BGRL3, TUBB2B, NUCLEOLIN, ITGB2, CANX, HNRNPK, ACTN1, MYH9, LMNB1, KRT10, RGS10, ACTN4, TUBB2A, HSPA8, KRT77, ATP5F1B, SET, HSP90AB1, CALM1, TUBA1A, KRT2, KPNB1, HSP90B1, CDK5RAP2, CALM2, CALM3, CFL1, ANXA3, GAPDH, YWHAE, YWHAQ, ACTBL2, YWHAG
Column: v1.xml-Table_2-Symbol

Genes (37): YWHAE, PFN1, MBP, MDH1, NUMA1, LDHB, TUBA1C, ANXA3, ACTA1, HSP90B1, KRT2, H2AC25, NUCLEOLIN, SFPQ, KRT1, YWHAZ, HSPA8, ACTN4, LCP1, CANX, HSP90AB1, MYH9, S100A9, KRT77, ACTN1, LMNB1, RRBP1, SET, KPNB1, TUBA1A, TUBB2A, ITGAM, KRT79, TUBB2B, ARHGDIB, TUBA1B, GAPDH
Column: v1.xml-Table_3-Symbol

Paper: PMC6138522
